Paper: PMC7969774
Source: Rummagene, which extracts columns of genes from supplementary tables. Genes are given as human symbols even where the study used another organism, and not in the table's order.

Column: 41419_2021_3575_MOESM15_ESM.xlsx-HNRNPK_siRNA_vs_Control_siRNA-Gene_Symbol
Caption: RNA sequencing data
Genes (365): STEAP1, KIAA0825, COL8A1, SCARB2, PAQR4, SELENBP1, HPCAL1, MAP3K2, WDR18, NID1, RAC3, S100A16, CKB, TSPAN4, TCEA2, GALNS, ANXA8L1, RIDA, GNAZ, AQP3, COL4A6, CEP20, MYL5, CCDC106, GRHPR, SERPINB6, SLC7A2, OPN3, SNRNP25, ENO3, EEF1AKMT3, PLCB3, AMOTL2, ELF3, CYSRT1, MYL12A, TTC13, GRK5, KHDC1, ST6GALNAC4, GREM1, NECAP2, SFN, ZNF616, GSDMD, UROS, SMIM19, ITPR3, ALDH3B1, TROAP, PSAP, BRICD5, THY1, LAMB2, SLC67A1, INPP5A, CAVIN1, EPS8L2, TCF25, PLXNA3, IFRD1, BAG2, RFXANK, CREM, CP, CYFIP2, HOMEZ, CLDN4, L1CAM, ICAM1, GFPT2, WWC3, GDI1, NQO2, VIM, CNPY4, GPAT3, GBP1, KCNN4, UBE2J1, NAT14, TBCK, SAT1, ZNF714, RARRES1, ABCG1, ZNF695, ZBED6, CPT1B, CYBRD1, IGFBP5, PITPNM1, REEP6, CCDC74B, PTGES, RPS6KA2, CERCAM, EXOC7, OBSL1, VLDLR, KRT19, CBR3, ASAP3, ATF4, ITGA3, ACP2, SLC12A4, CD70, FSTL3, ANPEP, CYP1B1, LIF, MYO1E, GNB5, SEMA3F, FBN1, PEX1, MPI, FAAP100, GDF15, DDB2, ACAP3, NPTX1, ITGA2, FAM217B, TMEM132A, CFAP20DC, PYGL, SPINK4, IGFBP6, SYNGR3, PLRG1, CORO2A, NAMPT, SNRPC, SLC22A5, BTG2, TRIM47, NUDT22, TRIB3, TP53INP1, IL10RB, DNAAF10, UBE2F, RPS27L, SYNC, GAMT, LYPLA2, TRIP13, CAB39, TP53I3, LAMP1, ADAM12, LAMTOR2, UNC13D, KYAT1, DDIT4L, PRAF2, CLN6, PSMB10, PC, LRP11, CEPT1, RAB28, PHPT1, IRF2, RNF166, USH1C, GRPEL2, MESD, SULF2, S100A10, TST, CRIP2, SREBF1, MORN1, PDGFRB, HMG20B, PAXBP1, ATP2C1, MISP, MCAM, NHERF2, PARP12, SHISAL1, ANG, IQSEC2, CFB, RHPN1, RHBDF1, UCKL1, FLYWCH2, IGFBP3, GLP2R, ICAM2, DCAKD, CRAT, SLC48A1, FNDC10, XPC, C5orf15, PCSK7, CDKN1A, ADGRB2, HSPA1A, CSDC2, ME2, SPACA9, SLFN5, THSD4, TMPRSS3, TTL, RHOV, PPL, FBXW5, SMARCD3, DHRS4, ITGA11, CD9, B4GAT1, TAF12, NHERF1, IFIT2, L3MBTL2, ANXA8, ABCB6, APLP1, H6PD, HLA-F, CYB561A3, SCARA3, CNN1, ACTR1B, KRT7, CYP2U1, FRRS1, CRIP1, DYNLT2B, CCDC74A, AQP1, B3GALT6, TNFRSF25, MGLL, ATP2B4, SYNPO2, AKR1B1, OSCP1, HGSNAT, TTC17, CELSR1, FOXO4, CNTNAP1, MEGF6, LPCAT3, HMGCL, PRPF3, RHOD, NIPA2, GNG12, FKBP10, DDR1, MTHFD2, CAPN2, ETFB, HAS2, C1QTNF1, ASNS, S100A3, LITAF, SLCO4A1, ZMAT3, ATXN10, SPA17, PCYT2, PIK3R2, ABHD14B, TCIRG1, ARPC1B, SEMA3B, ATP6V0A2, GSN, PIGQ, CCND1, TTC12, ALDH3A1, EPHA2, PKIG, PPP2R2B, NAA50, EXOC3, HNRNPK, PTRH1, GALK1, MELTF, MCCC1, ZNF675, SLCO2A1, E2F5, STAT6, C11orf24, ASAP2, CALML4, ADGRD1, HSPA1B, NUPR1, BIRC3, TMEM63B, DESI2, ACTG2, ITGB4, B4GALT5, BAG1, TOMM34, DGKA, LPL, SYT12, GAS6, MAMDC4, CPNE2, CD24, RFX5, GALT, P4HTM, PYGB, APOL2, PSAT1, CDA, ABCA7, VSIG10, TAGLN, TPM4, PHKG2, CHAC1, TMEM80, B9D1, RARRES2, SAMD11, VAMP1, ZDHHC12, MMP17, CXXC5, SLC16A5, DCTN1, DHRS4L2, TMEM222, TMEM109, PKDCC, NAPRT, PLXND1, MMD, COL4A1, SCG2, UNC5C, LIPA, COL7A1, LIAT1, MOCOS, MSRB2, SLC3A2, LOXL4, CSTPP1, KMT5B, ATP5F1D, SLC25A4, PORCN

Column: 41419_2021_3575_MOESM15_ESM.xlsx-LINC00263_siRNA_vs_Control_siRN-Gene_Symbol
Caption: RNA sequencing data
Genes (163): SCG2, HMOX1, KMT5A, CAPN2, LAMB3, MESD, CFI, KRT7, PI15, IMPDH1, MET, ITGB4, HEG1, CCND1, IMMP2L, EHD2, GPR141, EBNA1BP2, DSC2, CREB3L4, F3, CHST3, SYNGR3, YES1, FSTL3, AKR1C3, TRIM47, TNFRSF12A, DMBT1, PDE1C, CSDC2, CS, ANXA8L1, C2CD2, SLC43A3, ACSL1, ST6GALNAC4, CYSRT1, MXD3, RORC, UNC13D, USH1C, AGPAT2, FADS3, FGFRL1, ANKRD40, SYNC, ARHGAP36, CTSF, TNIP2, SH3GL1, TWF1, PLAAT3, TMT1A, CFH, HSPG2, GREM1, ANXA3, OAS3, TLE6, TCN1, TNFSF9, GPNMB, SLC22A5, CNR1, SLIRP, CP, EPS8L2, HADHB, MAPK11, FAM8A1, ADGRG2, CNTRL, PTPRJ, C21orf58, NIBAN2, MT1F, PAPSS1, ADCY3, PTP4A2, CYP1B1, KLHDC3, CHAF1B, CDKN1A, TNNC1, FBN2, SERPINI1, BCAS4, POLE4, CREG1, MED11, HEY1, PAQR4, L1CAM, TRPM3, CDA, UBE2V2, ALDH3A1, CGA, SPARCL1, HLA-DMA, ANGPT1, SLC7A11, DRAM1, LOXL1, OSTM1, LPP, CRABP2, KHDRBS3, PARP12, STEAP3, CD70, ANP32A, MYO1C, LOC102724594, AHNAK2, FOS, ELOVL6, CALD1, TESC, ABCB6, EID3, FBXO44, MSLN, COL8A1, FBLIM1, GDF15, ARHGAP18, PHLDA3, WDR45B, PCSK1, JMJD8, PLD1, MT1E, KIAA0930, CASK, ABCC8, AAMDC, MXRA7, CA12, WFDC1, DAPL1, BDH2, SLC2A1, BTBD1, NPEPL1, FST, DCP2, FSTL4, CA9, DAG1, PGD, TSPAN8, FNTB, TXNDC12, KIRREL1, PTK7, AKR1C2, CFL2, GET3, G6PD, GFPT2, SNCAIP
